Paper: PMC3792434
Gene lists read by software from the paper's tables and supplementary files (Rummagene). Names were converted to human gene symbols, whatever the organism studied; row order is not kept.

Column: cdd2013113x3.xls-HighGox_vs_Low_Gox_A-Unnamed_2
Caption: Click here for additional data file
Genes (360): ACTN2, ACYP2, ADAM8, ADM, ADRB2, AGR2, AKR1B10, AKR1C1, AMY1C, ANGPTL4, ANKRA2, ANKRD29, ANKRD37, ANKRD55, AOC3, APOLD1, ARC, AREG, ARHGAP9, ARRDC3, ASNS, ASPNAT, ATF3, ATF4, AUTS2, AVIL, B4GALT4, BACH1, BAIAP2, BAMBI, BCL6, BEX2, BHLHE40, BHLHE41, BIK, BRF2, BTBD8, BUB3, C11orf96, C12orf42, C12orf57, C19orf18, C21orf91, C8G, CA2, CARD9, CD274, CDKN1A, CDKN1C, CDKN2B, CEBPA, CEBPB, CEBPD, CEBPE, CEBPG, CHAC1, CHRNA10, CHRNE, CITED2, CLCF1, CLN3, CMTM7, CNOT2, CNTN1, COA1, COL11A2, CPEB2, CTBP1, CTH, CUL5, CXCL8, CYP1B1, CYP27B1, DDIT3, DDIT4, DHDH, DIO3, DIPK2A, DNAJB1, DNAJB9, DUSP1, DUSP10, DUSP5, DUSP8, E2F7, EGLN3, EGR1, EGR2, EGR3, EID3, EIF1B, EIF4A2, ELAPOR1, EPC1, ERRFI1, ESPNL, F3, FAM221A, FAM241B, FAS, FBLL1, FBXO30, FBXO32, FEM1C, FFAR4, FGF18, FILIP1L, FLRT3, FMO1, FOS, FOSB, FOXD1, FOXD2, FOXF1, FZD7, GABARAPL1, GADD45A, GADD45B, GADD45G, GCLM, GCNA, GDF15, GDPD3, GJD2, GLCCI1, GOLGA6L6, GPNMB, GPR157, GPR32, GRPEL2, GZF1, H4C1, HAND1, HBEGF, HCN3, HERPUD1, HHLA1, HIF3A, HMOX1, HNRNPM, HOXB9, HSPBAP1, HUS1B, ICAM4, ID2, IER5L, IFRD1, IL11, IL13RA2, IL18RAP, IL1A, IL20RB, IL23A, INHBE, IPMK, IQCN, IRX5, ITPR1, JDP2, JMY, JUN, JUNB, KCNJ14, KCNJ2, KCNRG, KDM3A, KDM4D, KDM6B, KITLG, KLF4, KLF5, KLHL15, KLHL21, KRCC1, LACC1, LAMA2, LARP6, LEAP2, LGALS8, LHFPL4, LHFPL5, LIN54, LNPEP, LPAR2, LPIN1, LRIF1, LSMEM1, LURAP1L, MACIR, MAFF, MAFG, MAGEC1, MAGI2, MAP3K8, MDM2, MIA2, MID1IP1, MIER3, MRPS27, MS4A12, MT1F, MTHFD2, MXD1, MYOM2, MYSM1, NABP1, NALF2, NANOS1, NAP1L2, NFE2L2, NFIL3, NFKBIZ, NKX3-1, NLRP5, NPTX2, NQO1, NR4A1, NR4A2, NUAK2, NUPR1, NUTM2D, OR4C3, OR51G1, OR5P2, OSER1, OSGIN1, OTUD1, OTUD6A, OVGP1, PABIR3, PASK, PCK2, PELI1, PEX12, PGBD1, PHIP, PIM1, PITX2, PLA2G4A, PLK5, PMAIP1, PMCH, PPM1D, PPP1R10, PPP1R15A, PPP2R2D, PRDM1, PRDM6, PRELID3A, PRKCQ, PRPH, PSAT1, PSKH2, PTGS2, RASD1, RASL11A, RASL11B, RDH16, RGS16, RGS2, RGS20, RGS9BP, RHEBL1, RHOV, RIBC2, RIT1, RND3, RPA4, RRAD, RTP5, RUNX1, S100P, SERTAD1, SERTAD2, SESN2, SIAH2, SIRT1, SIX1, SLC1A4, SLC2A1, SLC2A14, SLC2A3, SLC30A1, SLC3A2, SLC5A11, SLC6A13, SLC6A5, SLC7A5, SLFN5, SNAI1, SNAI2, SNX5, SOCS1, SOWAHC, SPATS1, SPDYE5, SQSTM1, SRXN1, STARD10, STC2, TBC1D3B, TCIM, TEF, TEX19, TEX29, TIGD3, TIGD6, TIGD7, TMEM217, TMEM95, TMPRSS2, TMX4, TNFSF9, TNIP3, TNNC2, TOB1, TRA2A, TRA2B, TRIB1, TRIM52, TSC22D1, TSC22D3, TTC32, TUBB2B, TUBE1, TUFT1, UBE2B, USP34, USP36, VASN, VCPIP1, VEGFA, VLDLR, WHRN, YPEL4, ZBTB21, ZC2HC1C, ZC3H8, ZCCHC8, ZDHHC11, ZFAND2A, ZFP36, ZNF10, ZNF217, ZNF222, ZNF23, ZNF285, ZNF419, ZNF425, ZNF44, ZNF547, ZNF596, ZNF621, ZNF623, ZNF627, ZNF7, ZNF773, ZNF789, ZSCAN12, ZSCAN31

Column: cdd2013113x3.xls-HighGox_vs_Low_Gox_B-Unnamed_2
Caption: Click here for additional data file
Genes (26): ACOT4, ANKRD6, BBS9, CCDC57, CDC14A, CEP126, CSTF2T, DNAH14, DNAI4, EPB41L4A, GLIS1, IL7, MIOS, NFS1, PCDHGB7, PLS1, PREX2, PRSS21, RBPMS2, RUBCN, SLC44A3, SMCO3, STRN, SUPT3H, TFEC, ZNF585A

Column: cdd2013113x3.xls-HighGox_Hb_Hp_A-Unnamed_2
Caption: Click here for additional data file
Genes (281): ABCC2, ACTN2, ACYP2, ADAM8, ADM, ADRB2, AGR2, ANGPTL4, ANKRA2, ANKRD37, ANKRD55, AOC3, ARC, ARHGAP9, ARL6, ARRDC3, ASNS, ASPNAT, ATF3, ATF4, AUTS2, AVIL, B4GALT4, BACH1, BAIAP2, BAMBI, BATF, BCL6, BEX2, BHLHE40, BRF2, BTG3, BUB3, C11orf96, C12orf57, C21orf91, C8G, CA2, CARD9, CDC14A, CDKN1C, CDKN2B, CEBPA, CEBPB, CEBPE, CEBPG, CHAC1, CHRNA10, CITED2, CLN3, CMTM7, COA1, COL11A2, CTH, CUL5, CYP27B1, DDIT3, DDIT4, DIO3, DIPK2A, DNAJB1, DNAJB9, DUSP1, DUSP10, DUSP5, E2F7, EGLN3, EGR1, EGR2, EGR3, EID3, EIF1B, EIF4A2, EPC1, FAM221A, FAM3B, FAS, FBXO30, FBXO32, FEM1C, FFAR4, FLRT3, FOS, FOSB, FOXD1, FOXD2, FZD7, GABARAPL1, GADD45A, GADD45B, GADD45G, GCNA, GDF15, GDPD3, GLCCI1, GNRH1, GOLGA6L6, GPNMB, GPR32, GPRC5A, GRPEL2, GZF1, H1-8, H4C1, HBEGF, HCN3, HERPUD1, HHLA1, HIF3A, HNRNPM, HOXB9, HSPBAP1, HTATIP2, HUS1B, ID2, IER5L, IFRD1, IL13RA2, IL18RAP, IL20RB, INHBE, IPMK, IQCN, IRX5, JDP2, JMY, JUN, KCNJ14, KCNJ2, KCNRG, KDM3A, KDM4D, KLF4, KLF5, KLHL15, KRCC1, LAMA2, LEAP2, LHFPL4, LHFPL5, LPAR2, LRIF1, LSMEM1, MACIR, MAFG, MAGEC1, MAP3K8, MDM2, MID1IP1, MIER3, MRPS27, MS4A12, MT1F, MT1M, MTHFD2, MXD1, MYOM2, MYSM1, NALF2, NANOS1, NFE2L2, NFIL3, NKX3-1, NPTX2, NR3C1, NR4A2, NUTM2D, OR4C3, OR51G1, OR7A17, OR8H1, OSER1, OSGIN1, OTUD1, PABIR3, PASK, PDXDC1, PELI1, PEX12, PFN4, PHIP, PIM1, PITX2, PLA2G4A, PLK5, PMAIP1, PMCH, PPM1D, PPP1R10, PPP1R15A, PRDM1, PRELID3A, PROX1, PRPH, PSKH2, PTGS2, RASD1, RASL11A, RASL11B, RGS16, RGS2, RGS9BP, RHEBL1, RHOV, RIBC2, RIT1, RND3, RPA4, RUNX1, S100P, SELENOS, SERTAD1, SERTAD2, SESN2, SIAH2, SIRT1, SIX1, SLC1A4, SLC2A1, SLC2A14, SLC2A3, SLC30A1, SLC5A11, SLC6A13, SLC6A5, SLC7A5, SNAI1, SNAI2, SNX5, SOCS1, SOWAHC, SPATS1, SPDYE5, SRXN1, STARD10, STC2, TBC1D3B, TEX19, TIGD3, TIGD6, TMEM95, TNFSF9, TNNC2, TOB1, TRA2A, TRA2B, TRIB1, TRIM52, TSC22D1, TSGA10, TTC32, UBE2B, UMODL1, USP34, USP36, VASN, VCPIP1, VEGFA, VLDLR, WNK1, YPEL4, ZBTB21, ZC2HC1C, ZC3H8, ZCCHC7, ZCCHC8, ZDHHC11, ZFAND2A, ZFYVE26, ZNF217, ZNF222, ZNF285, ZNF425, ZNF547, ZNF596, ZNF621, ZNF623, ZNF627, ZNF7, ZNF773, ZNF789

Column: cdd2013113x3.xls-HighGox_Hb_Hp_B-Unnamed_2
Caption: Click here for additional data file
Genes (237): ABCG4, ACKR3, ACOT1, ADAM21, ADHFE1, AIFM2, AKAP12, AKR1B10, AMPD3, ANKRD35, APOLD1, AREG, ARHGAP25, ARHGEF40, ARHGEF5, ARID5A, ARID5B, ARL4C, ATL1, B3GALT4, BAALC, BACH2, BCL2, BCL2A1, BCL3, BCL6B, BIK, BIRC3, BMP2, BTBD8, C12orf42, C2CD4B, C3orf18, CAMTA1, CBR3, CCL2, CCL20, CCL7, CCL8, CCRL2, CD274, CD69, CD83, CDH15, CDKN1A, CEBPD, CITED4, CLCF1, CLDN14, CNKSR3, CNN1, CNTF, CORO2A, CREB5, CREM, CSF2, CSRNP1, CX3CL1, CXCL1, CXCL2, CXCL3, CXCL6, CXCL8, DENND2C, DENND2D, DNAJB5, DUSP16, DUSP8, EEIG1, EHHADH, EPPK1, ERICH5, ERRFI1, ESPNL, EXT1, F3, FAM124A, FAM241B, FAM76A, FBLL1, FGF18, FILIP1L, FLCN, FMO1, FOSL2, FOXF1, GBP1, GBP2, GCH1, GGTA1, GLI1, GPATCH2L, GPCPD1, GPR150, GPR68, GRAMD2B, H2AC6, HACD4, HIVEP2, HMGCR, HMGCS1, HMOX1, HSD17B7, HSPA1A, ICAM1, ICAM4, IFIH1, IL15, IL1A, IL23A, IL4I1, INSIG1, IRF1, IRF6, ISG20, ITGAM, ITPR1, JUNB, JUND, KCNMB1, KCNN2, KDM6B, KDM7A, KITLG, KLF6, KLHL21, KLHL27, KRTAP4-5, KYNU, LACC1, LAMC2, LCP1, LDLR, LGALS8, LIN7B, LONRF1, LPIN1, LTB, LURAP1L, MAFF, MBP, MEF2A, MMP1, MMP10, MNMIP1, MOB3C, MSMO1, MSX1, MYT1, N4BP2L1, NABP1, NCOA7, NDRG1, NEURL3, NFKBIA, NFKBIZ, NHLRC3, NLRP5, NR4A1, NR4A3, NUAK2, NUPR1, OR1F1, P2RX7, PALLD, PARP11, PFKFB4, PGBD1, PIK3AP1, PLAU, PLEKHO2, QNG1, RAB23, RAB38, RAB42, RASGEF1A, RCAN1, RECQL, RELB, RGP1, RHBDF2, RLN2, RNF122, ROPN1L, RRAD, RSPH1, RTL5, RTP5, S100A3, SCN4A, SELE, SERPINB2, SHISA2, SIK2, SLC16A6, SLC22A10, SLC31A2, SLC6A4, SLFN5, SNX10, SOD2, SPOCD1, SQSTM1, STC1, STX11, SYNE3, TAGLN, TAP1, TBC1D8, TCIM, TENT5B, TIFA, TMEM217, TMEM45B, TNFAIP2, TNFAIP3, TNFAIP6, TNFAIP8, TNFRSF9, TNFSF15, TNFSF4, TNIP3, TRAF1, TSLP, TTC29, TUBB2B, TUFT1, UPB1, USH1C, VCAM1, VDR, VIPR1, WHRN, ZC3H12A, ZC3H12C, ZFP36, ZIK1

Column: cdd2013113x3.xls-HighGox_Hb_Hp_C-Unnamed_2
Caption: Click here for additional data file
Genes (90): ADAMTSL1, ADHFE1, AHRR, AJUBA, AKR1C1, AKR1C3, ALDH3A2, ANKRD11, ARRDC4, ATP8A2, BCL2L10, C11orf52, CCDC68, CLMN, CNOT6L, CPEB2, CTBP1, CYP1A1, CYP1B1, CYTL1, DYNC1I1, DYNLRB2, EDNRB, ELAPOR1, FAM184A, FBN2, FILIP1L, GAD1, GCLM, GPX3, H2AC6, HAUS5, IL6, ITGA11, KCNJ15, KLHDC1, LARP6, LRRC39, METTL27, MIA2, NAP1L2, NKAPL, NPTX1, NQO1, NRL, OR1E1, PARD6B, PCK2, PPARA, PPP1R3C, PPP2R2D, PTCH1, PURG, RBL1, RGP1, RGS20, RPS6KA5, RUBCN, RUNDC3B, SEMA6D, SEPSECS, SHANK1, SLC22A1, SLC3A2, SLC7A11, SPRR2G, SYBU, SYNE1, TACSTD2, TCAF2, TEF, TIPARP, TMX4, TTLL7, TXNIP, TXNRD1, ZBTB20, ZDHHC21, ZFP14, ZKSCAN3, ZKSCAN7, ZMYM6, ZNF10, ZNF20, ZNF549, ZNF577, ZNF585A, ZNF641, ZNF704, ZSCAN31

Column: cdd2013113x3.xls-LowGox_huHb_bvHb_LDL_A-Unnamed_2
Caption: Click here for additional data file
Genes (559): A2ML1, ABTB2, ACTA1, ACTN2, ACYP2, ADA2, ADAM8, ADCYAP1R1, ADGRG6, AFMID, AGAP4, AGBL3, AGGF1, AGTR1, AHRR, AKR1B10, AMH, AMN, ANKFY1, ANKRD23, ANKRD36, ANKRD36B, ANKRD37, ANKS3, ANO8, ANXA2R, ANXA7, AOPEP, AOX1, APOC1, AQP10, AREG, ARHGAP27, ARHGEF10, ARHGEF28, ARL17A, ARL17B, ARL6, ARMH3, ARPC4-TTLL3, ARRDC3, ARTN, ASCC3, ATF3, ATF7, ATXN2L, AVIL, AVP, BAIAP2L2, BAX, BEND7, BEST4, BHLHE23, BICD1, BORCS8, BRF1, BRIP1, BTG3, BTNL2, BUB3, C12orf42, C12orf57, C20orf141, C20orf96, C2CD4A, C3AR1, CABP7, CACNA1E, CACNB1, CALD1, CAMK2N2, CAPS, CARD16, CARD8, CARD9, CASK, CASP12, CATSPERZ, CC2D2B, CCDC144A, CCDC150, CCDC190, CCDC57, CCDC82, CCNL1, CCNL2, CCSAP, CD274, CD79A, CD86, CDH24, CDK19, CDKN1C, CDKN2B, CELA2A, CENATAC, CES1, CFAP65, CHRNA10, CHRNA4, CKLF, CLEC18B, CLEC2B, CLHC1, CLIC3, CLK1, CLN3, CNIH2, COL11A2, CORO6, COTL1, CPNE7, CRACR2B, CREB3L2, CRHR2, CRIP1, CRYGS, CSAD, CST6, CTBP1, CUL5, CUZD1, CXCR3, CYP26A1, CYP4A11, DBP, DCLRE1C, DDIT3, DENND1B, DESI2, DHDH, DIP2B, DNAJA4, DNAJB1, DNMT3A, DRICH1, DTNBP1, E2F1, E2F7, EBLN2, EID3, ELFN1, ELL3, ELOB, EML1, ENAH, EPB41L4B, EPS8L1, EVA1C, EWSR1, EXOC3, EYA3, F12, FAM131C, FAM181B, FAM209A, FAM24B, FAM47C, FANCA, FBLL1, FBXO30, FGD4, FLCN, FMO1, FNBP1L, FOLH1, FOS, FOSB, FOXB1, FOXC2, FOXD1, FOXD3, FOXD4, FOXE1, FREM3, FRMD4A, FST, GABPB1, GABRE, GAD1, GAL, GAST, GATC, GCNA, GDNF, GGA1, GIGYF2, GINS4, GIPR, GJD3, GLIPR1, GNB5, GOLGA6C, GOLGA6L6, GOLGA8A, GOLGA8F, GPATCH2L, GPC2, GPR150, GPR156, GPR157, GPR78, GPSM3, GTF2IRD2B, GTF3C3, H1-5, H2AC14, H2AC16, H2AC17, H2AC20, H2AC21, H2AC25, H2AC4, H2AC6, H2AC7, H2AC8, H2BC11, H2BC13, H2BC14, H2BC15, H2BC17, H2BC26, H2BC3, H2BC5, H2BC9, H3C4, H4C1, H4C11, H4C12, H4C15, H4C5, H4C6, H4C8, H4C9, HES2, HES4, HHLA1, HNRNPDL, HNRNPM, HPS1, HSPA1A, HSPA1L, HSPA6, HTATIP2, HUS1B, ID2, IFNE, IFNL2, IFRD1, IGSF9, IL11, IL20RB, IL21R, IL23A, IL6, INTS6L, IQCN, IQGAP3, IRF2BPL, IRX5, ITGB1BP2, ITGB6, ITIH4, JMJD7-PLA2G4B, JUND, KIF13A, KISS1R, KLF12, KLF14, KLHL18, KLHL36, KLHL7, KRT15, KRT18, LAG3, LARP1B, LAT, LBH, LCE2D, LEAP2, LHFPL4, LHX1, LIN37, LIN7B, LOC728392, LPIN1, LPXN, LRFN1, LRRC39, LSMEM1, LUC7L3, LURAP1, LURAP1L, LYG1, MACF1, MAFA, MAP3K14, MARVELD3, MAS1L, MBLAC1, MECOM, MEIG1, METAP1D, METTL3, MFSD2A, MICA, MICU3, MIER3, MINDY4, MMP17, MNMIP1, MOK, MORN4, MPHOSPH6, MPP3, MRPL43, MRPL55, MRPS11, MST1, MT1F, MTMR11, MVB12B, MXD1, MYLK2, MYO10, MYOD1, NANOS3, NBEAL1, NCR3, NDOR1, NEIL1, NEUROG1, NEUROG3, NFKBIZ, NHLRC3, NKX1-2, NKX2-8, NLRP5, NMU, NOC2L, NOXO1, NPBWR1, NPFF, NR0B1, NR3C1, NRG1, NRL, NSUN5, NUDT1, NUDT22, NUDT8, OGA, OGT, OSGIN1, OTUD4, OVGP1, P2RY4, PABPC1L, PAM16, PARD3B, PAXX, PCDH7, PCDHA8, PCSK1N, PCSK4, PCSK7, PDLIM5, PEX39, PHF8, PHLDA2, PIAS2, PIDD1, PIGQ, PILRA, PILRB, PIM1, PLD1, PLEC, PMAIP1, PMS2, POLQ, POU3F3, PPP1R15A, PPP2R2D, PPP4R3B, PPP6R1, PRELID3A, PRKACB, PRPF39, PRR22, PRR35, PSMD8, PTBP2, PTGS2, PTH2, PTTG2, PXMP2, RAB33A, RABEP1, RABGAP1, RABL6, RAD54B, RAPH1, RASA2, RASL10A, RASL11A, RBBP6, RBFA, RBM33, RBM8A, RCOR3, RGP1, RGS2, RHEB, RNF122, RNF148, RNF217, RNF34, RPA4, RPL39L, RPS2, RPS9, RSBN1L, RSRP1, RUBCN, RUNX1, S100A5, S100A7, SAMD4A, SAPCD1, SCRT2, SEC31B, SEC61A2, SELENOS, SERF1A, SERPIND1, SLC27A5, SLC34A3, SLC35G5, SLC6A13, SLC9A5, SLCO3A1, SLFN5, SMAP2, SMARCD3, SMC4, SMCR8, SMG1, SNX5, SNX8, SORBS2, SOX8, SP100, SPAG4, SPAG9, SPATA12, SPDYE5, SPHK1, SPMIP6, SPMIP8, SPOCD1, SRGAP1, SRGAP2, SSH1, STAG3, STAT5B, STK4, SULT1A2, SUSD3, SYNE1, SYNE4, SYNGR4, SYNRG, TAGLN, TAS2R9, TBC1D3B, TBC1D3F, TBXA2R, TBXAS1, TCAF2, TESC, TFR2, TGM2, TMCO2, TMEFF2, TMEM191B, TMPRSS5, TNFRSF12A, TNFRSF6B, TOM1L2, TOMM20L, TRA2A, TRA2B, TRPV1, TSEN54, TSGA10, TTC21A, TTC32, TTC39C, TTLL3, TTLL7, TUFT1, TULP3, TYMP, UBA6, UBE2B, UBR4, UCP3, USE1, USF2, USP34, USP35, UTF1, UTS2R, VAMP1, VASN, VAT1L, VEGFA, VEGFD, VIP, VMP1, VPS13A, VPS13D, VPS29, VWA5B2, WHRN, YJU2B, ZACN, ZBTB20, ZBTB49, ZC2HC1A, ZC3H12A, ZC3HAV1L, ZCCHC7, ZDHHC21, ZFAND2A, ZFYVE26, ZG16B, ZMYM2, ZMYND8, ZNF10, ZNF224, ZNF226, ZNF266, ZNF286A, ZNF432, ZNF433, ZNF480, ZNF547, ZNF569, ZNF577, ZNF593, ZNF707, ZNF780B, ZNF784, ZNF789, ZSCAN10, ZSCAN2, ZSCAN31

Column: cdd2013113x3.xls-LowGox_huHb_bvHb_LDL_B-Unnamed_2
Caption: Click here for additional data file
Genes (274): ABCG4, ACKR3, ADAMTS1, ADAMTS4, ADAMTS9, ADCY7, AGAP2, ALDH3A2, ANKRD55, APOBEC3G, APOLD1, ARHGEF40, ARHGEF7, ARID3B, ARID5A, ARID5B, ARL4C, ATL1, B2M, B3GALT4, BATF3, BCL2A1, BCL3, BCL6B, BHLHE40, BHLHE41, BIK, BIRC3, BMP2, C11orf96, C1S, C2CD4B, C3orf18, C3orf52, CAMTA1, CBR3, CCDC68, CCIN, CCL2, CCL20, CCL7, CCRL2, CD70, CD83, CDCP1, CDH15, CDK20, CDKN1A, CEBPB, CEBPD, CEBPE, CHST6, CIMAP3, CLCF1, CLDN14, CLIC2, CNKSR3, CNN1, COBLL1, CREB5, CSF2, CSRP2, CX3CL1, CXCL1, CXCL2, CXCL3, CXCL6, CXCL8, CYLD, CYP1A1, CYP1B1, DNAJB5, DNER, DUSP1, DUSP10, DUSP16, DUSP5, DUSP8, DYRK3, EBI3, EDC3, EEIG1, EGR1, EGR3, EGR4, ELL2, ELOVL7, EPPK1, ERRFI1, F2RL3, F3, FAM124A, FAM241B, FGF18, FGF5, FOSL1, FOSL2, FOXF1, FTH1, FTHL17, GBP1, GBP2, GCH1, GCLM, GEM, GPCPD1, GPR68, GRAMD2B, HDAC9, HEY1, HGD, HINT3, HIVEP2, HMGCR, HMGCS1, HMOX1, HTRA3, HYCC1, ICAM1, ICAM4, IFI30, IFIH1, IFIT5, IL15, IL17RD, IL18R1, IL32, IL4I1, IL4R, IL7R, INSIG1, IRF1, IRF6, ISG20, ITGA11, JUNB, KBTBD8, KCNMB1, KDM6B, KITLG, KLF4, KLF5, KLF6, KLF7, KLHL21, LACC1, LAMC2, LARP6, LCP1, LDLR, LIF, LONRF1, LTB, LYPD5, MAFF, MAP3K8, MMP1, MMP10, MNMIP1, MRAS, MSMO1, MSX1, MYO1E, NABP1, NACAD, NAP1L2, NAV3, NCOA7, NDRG1, NEDD9, NEURL3, NFIL3, NFKB1, NFKB2, NFKBIA, NFKBIE, NIBAN1, NKAPL, NKD2, NKX3-1, NOCT, NOTCH2, NPC1, NPTX1, NQO1, NR4A1, NR4A3, NUAK2, PALLD, PDGFA, PGBD1, PID1, PLAU, PLCG2, PLD6, PLEKHO2, PNPLA3, PNPLA8, RAB23, RAB3IL1, RAB42, RAB7B, RASD1, RCSD1, RELB, RGS20, RGS9BP, RHBDF2, RHBDL2, RND1, RNF125, RPP25, RRAD, RTL5, RTN4R, S100A3, SAMD15, SDC4, SELE, SERPINB2, SIK2, SLC16A6, SLC2A1, SLC2A14, SLC2A6, SLC31A2, SLC41A2, SLC6A4, SLC7A11, SLCO4A1, SNN, SOCS3, SOD2, SQLE, SQSTM1, SRXN1, STMN3, STX11, SYNC, TAP1, TBC1D8, TCIM, TIFA, TIPARP, TLR2, TMEM217, TMEM45B, TNFAIP2, TNFAIP3, TNFAIP6, TNFAIP8, TNFRSF4, TNFRSF9, TNFSF15, TNFSF4, TNIP3, TRAF1, TRIB1, TRIM63, TSC22D1, TSLP, TTC39A, TXNRD1, UPP1, USH1C, VCAM1, VDR, VIPR1, ZBTB21, ZC3H12C, ZFP36, ZNF267, ZNF469, ZNF697

Column: cdd2013113x3.xls-LowGox_huHb_bvHb_LDL_C-Unnamed_2
Caption: Click here for additional data file
Genes (72): ACOT4, ADHFE1, AKR1C1, ALDH3A1, AMPD3, ANKRD6, ARRDC4, ASNS, BAALC, BBS9, BCL2, BEND6, CCDC87, CDC14A, CEP126, CFAP92, CHAC1, CTH, CXCL11, DAGLA, DENND2D, DNAI4, EDNRB, EPB41L4A, FECH, GCNT2, HTR2B, IL7, INSYN1, JDP2, KCNH2, KCNQ1, KDM4D, KLHDC1, KLHL27, LYSMD3, LYZL4, MAGI2, MBP, MICAL2, MIOS, MLF1, N4BP2L1, NIN, NOVA1, PCDHGB7, RASGEF1A, RHOU, RLN2, RSPH1, SARM1, SENP6, SLC13A3, SLC44A3, SLC7A8, SMCO3, SPATA2, STC2, STRN, SYNE3, TACSTD2, TFEC, TMEM87A, ZDHHC11, ZKSCAN7, ZNF382, ZNF471, ZNF516, ZNF549, ZNF577, ZNF585A, ZNF850
